Paper: PMC11758741
Source: Rummagene, which extracts columns of genes from supplementary tables. Genes are given as human symbols even where the study used another organism, and not in the table's order.

Column: 13062_2025_606_MOESM1_ESM.xls-Table_S1-Table_S1_Primers_for_qPCR
Genes (9): CCNB1, BRCA1, CDK2, CDKN1A, CDKN2A, GAPDH, CCNB2, HSPA5, CDK1
